Gene lists read by software from the paper's tables and supplementary files (Rummagene). Names were converted to human gene symbols, whatever the organism studied; row order is not kept.

Genes (41): PHF21A, PRDM13, PEX2, SKOR2, TRA2B, BEGAIN, OLFM2, FTO, SLC14A2, LIN28B, KLHDC8B, TMEM18, BMAL1, CENPW, IQCH, RORA, CCDC85A, ZNF483, CRTC1, MRTFB, ECE2, SEC16B, VGLL3, EEFSEC, BSX, LRP1B, GAB2, TRIM66, NFAT5, PCSK2, JADE2, RBM6, RXRG, CA10, KDM3B, TMEM108, TEX29, NR4A2, PLCL1, INHBA, TMEM38B
Column: pone.0055258.s001.docx-0-Gene_region
Caption: (r2>0.70) LD in the CEU panel of HapMap with those genotyped (Table 2 and **Table S1**)  Comparison of SNPS in Elks et al. meta-analysis for AM to African American women in PAGE Study. (DOCX)  Click here for additional data file

Genes (7): LIN28B, IGF2R, PPARG, IGF1, MCM8, FSHB, APOE
Column: pone.0055258.s004.docx-0-Gene_Region
Caption: American cohort was 0.11 compared to a higher frequency observed in HapMap CEU (0.57; **Table S4**)  Minor allele frequency comparisons of African American women in PAGE Study to HapMap CEU Panel. (DOCX)  Click here for additional data file

Genes (17): PHACTR1, HEXIM2, ARHGAP42, LPL, LSG1, CYP4F22, CUX2, TMEM266, RSF1, PPP2R3A, IRF4, CREBRF, JAZF1, ZFYVE9, MAST4, FAM174B, TFEC
Column: pone.0055258.s003.docx-0-GENE
Caption: for multiple testing (p<3.1×10−07), no SNPs were significantly associated with AM in either model (**Table S3**)  AM Discovery—SNPs associated (p<1e−4) with AM in African American women from the PAGE Study. (DOCX)  Click here for additional data file

Genes (20): EXO1, FNDC4, ASH2L, UIMC1, HELQ, GSPT1, TMEM150B, KPNA3, SYCP2L, TLK1, TDRD3, RHBDL2, NLRP11, METAP1D, MCM8, PRRC2A, MPPED2, POLG, RNF44, PRIM1
Column: pone.0055258.s002.docx-0-Gene_region
Caption: with ANM that were identified in a recent study by Stolk et al. [66] (**Table S2**)  Comparison of SNPs in Stolk et al. meta-analysis for ANM to African American women in PAGE Study. (DOCX)  Click here for additional data file

Paper: PMC3570525
